Gene lists read by software from the paper's tables and supplementary files (Rummagene). Names were converted to human gene symbols, whatever the organism studied; row order is not kept.

Genes (9): MAPK1, IKBKB, IL6, AKT1, TNF, BAX, RELA, PTGS2, CASP3
Column: CBDV-23-e71790-s003.docx-0-Target; CBDV-23-e71790-s002.docx-0-Target; CBDV-23-e71790-s004.docx-0-Target

Genes (5): AKT1, RELA, IKBKB, MAPK1, CASP3
Column: CBDV-23-e71790-s004.docx-1-Target

Paper: PMC13628139
